Source: Rummagene, which extracts columns of genes from supplementary tables. Genes are given as human symbols even where the study used another organism, and not in the table's order.

Genes (6): CCND1, VEGFA, ERCC1, TP53, ABCB1, EGFR
Column: supp_mdu449_mdu449supp_table.docx-10-Gene
Caption: Supplementary Data

Genes (18): TMPRSS11A, CRP, TP53, AURKA, GSTP1, HIF1A, MYCL, TYMS, EGFR, VEGFA, MDM2, RAP1A, GNAS, MMP2, CCND1, CD24, ABCB1, EZH2
Column: supp_mdu449_mdu449supp_table.docx-24-Gene
Caption: Supplementary Data

Paper: PMC4374384
